Gene lists read by software from the paper's tables and supplementary files (Rummagene). Names were converted to human gene symbols, whatever the organism studied; row order is not kept.

Genes (30): AGR3, AHRR, CALCR, CDCA7, CDH26, CXCL12, CYP26B1, EGR3, GREB1, HCK, HEY2, HS3ST3A1, IL1R1, MYB, MYBL1, NPY1R, PGR, PKIB, PLAC1, RAMP3, RBM24, RERG, RET, RUBCNL, SDK2, SGK1, SGK3, SLC47A1, ST8SIA4, TMEM164
Column: 1472-6882-13-11.pdf-12-Unnamed_1

Genes (32): AGR3, AHRR, CALCR, CDCA7, CDH26, CXCL12, CYP1A1, CYP26B1, EGR3, GREB1, HCK, HEY2, HS3ST3A1, IL1R1, MYB, MYBL1, NPY1R, PGR, PKIB, PLAC1, RAMP3, RBM24, RERG, RET, RUBCNL, S1PR3, SDK2, SGK1, SGK3, SLC47A1, ST8SIA4, TMEM164
Column: 1472-6882-13-11.nxml--Fold_change_treatment_control
Caption: controls. Applying the initial cutoff, t-test P value < 0.05 and fold change > **1**  Expression changes of estrogen-responsive genes in MCF-7 cells treated with E2 and SWTGene symbolC14orf182PGRGREB1EGR3RBM24PKIBSLC47A1NPY1RC13orf18MYBL1SGK3HEY2AGR3MYBHCKCALCRCDH26RETRAMP3RERGPLAC1TMEM164CYP26B1CDCA7CXCL12SDK2HS3ST3A1SGK1ST8SIA4IL1R1AHRREDG3CYP1A1BG434174

Paper: PMC3637310
